Paper: PMC11027151
Source: Rummagene, which extracts columns of genes from supplementary tables. Genes are given as human symbols even where the study used another organism, and not in the table's order.

Column: ja3c13925_si_001.pdf-23-S20
Genes (5): RPS23, RPS25, RPS26, RPS27, RPS28
